Paper: PMC7730195
Source: Rummagene, which extracts columns of genes from supplementary tables. Genes are given as human symbols even where the study used another organism, and not in the table's order.

Column: sensors-20-06846.nxml--Acronym
Caption: cached content object (CO) of the ICC. The list of acronyms is presented in **Table 1**  List of AcronymsICNCODAiIPVICCCTPCPSTCCCRCSFIBPIT
Genes (7): IRF6, CP, SLC25A1, FBL, CS, AQP1, STC1
